Gene lists read by software from the paper's tables and supplementary files (Rummagene). Names were converted to human gene symbols, whatever the organism studied; row order is not kept.

Genes (6): NEDD4, PSMB5, PSMC2, PSMC4, PSMD14, TRIM63
Column: JCB_202402046_TableS4.xlsx-A-Gene_name-Hs

Genes (11): NEDD4, PSMB5, PSMC1, PSMC2, PSMC3, PSMC4, PSMD11, PSMD14, PSMD4, TRIM63, VCP
Column: JCB_202402046_TableS4.xlsx-B-Gene_name__Hs

Genes (13): NEDD4, PSMA7, PSMB5, PSMC1, PSMC2, PSMC3, PSMC4, PSMD11, PSMD13, PSMD14, PSMD4, TRIM63, VCP
Column: JCB_202402046_TableS4.xlsx-C-Gene_Name_Hs

Genes (11): NEDD4, PSMC1, PSMC2, PSMC3, PSMC4, PSMD11, PSMD13, PSMD14, PSMD4, TRIM63, VCP
Column: JCB_202402046_TableS4.xlsx-D-Gene_name_Hs

Paper: PMC11104393
